Paper: PMC7772338
Gene lists read by software from the paper's tables and supplementary files (Rummagene). Names were converted to human gene symbols, whatever the organism studied; row order is not kept.

Column: 41598_2020_80120_MOESM4_ESM.xlsx-Supplemental_Table_S3-Unnamed_4
Caption: 2c. These 91 proteins were regarded as DEPs and are summarized in Supplementary Table **S3**  Supplementary Table S3
Genes (80): CLEC11A ORM1 ASPN BCHE LRP1 BASP1 IDS AMY1A SCLY C8G HMCN2 AKR1C4 PGAM1 VWF HPR SERPING1 CPS1 CD163 SERPINA3 PIGR SERPINB10 ACO1 MAP4 PCMT1 NRP2 FCMR PROZ LDHB FCRL5 FTH1 PDIA3 COL12A1 PREP FLNA ISOC2 SEMA3F PCSK1N SIRPB1 CCS LSAMP FAM20C TTN MYOM3 AFM HSPA5 ALDH7A1 ENTPD5 IQGAP2 LGALS3BP BCAM ATIC CP CTSD F9 SERPINA1 LIPG LBP SRC CALR ITIH4 GSTO1 ITIH1 ALDOC IGFBP3 MAT2B CSF1 PSMA3 SEMA3A CA2 APOB CD48 PDE4DIP MAN2A2 BST1 HSPH1 HSPA8 EPS15L1 APOL1 KDR FCGR3A

Column: 41598_2020_80120_MOESM3_ESM.xlsx-Supplemental_Table_S2-Unnamed_4
Caption: individual samples (Fig. 2a). Our dataset also included 56 quantifiable FDA-approved biomarkers (Supplementary Table **S2**)  Supplementary Table S2
Genes (1464): ENG CACYBP F11 CARS1 CYP20A1 MRC2 UBE2L3 VPS35 CAPZA1 PSMB7 GALNT1 PCOLCE2 SUSD5 RAP1GAP2 FAP AKR1C3 ICAM3 FBN1 MMUT UNC80 USP15 NAPRT PLXNB2 DOK2 SIAE RBBP4 FGG ALDOC HYOU1 HMCN1 C5 CFB ATF6B APCS AMDHD1 SERPINB1 CAST C8B FBLN7 GATD3 SH3BGRL PGK1 DMBT1 COL1A1 IMPA1 PSTPIP2 ITGA9 PSMA1 SPTB ARPC2 HMGCS2 CRTAC1 HEG1 KIAA0513 YWHAZ GALNT6 TNXB TEK PLEC PGLS GALT CANX GLA CNDP1 FAM234A GBP1 PM20D1 CAMP NCAN ETF1 CTTN EMILIN3 LRP1 SUMO3 ME1 IST1 UROC1 CFHR3 DCXR ST3GAL6 ITGA3 TAGLN CLEC4F FYB1 IL13RA1 CDH16 CASP14 PTX3 PLXDC1 RET HINT2 UGDH DCBLD2 TTC38 FERMT3 SDHA DPP7 ANXA6 C1QBP SEMA3G OMD BID FBLN5 GOLM2 PCBP1 GPX1 MGAT1 DECR2 CFD C1RL ALDH1A3 GPD1 PNLIP GALNT2 OTC HSPA4 HMBS PSMA6 CPM A1BG ABI3BP ENPP2 ACP5 VSIG4 DBN1 MTPN CTSD CRYZ LILRB1 AKR1C4 C8G ANXA11 H1-4 MASP2 MST1 ARPC3 BHMT UCHL3 PLXDC2 PIM1 PCSK6 DMTN MARCO TOP1 APLP1 LRG1 OLFML3 PPM1A INHBC DPEP2 MYG1 TGFBI CLEC14A CLU CNTFR RCN1 RGMA CTSG ADH1B PTPRZ1 COPS4 ANPEP MGLL PDIA6 UGGT1 KCTD12 EPHX2 SERPIND1 GGH PROS1 MAN2B1 CORO1C UBA7 RAD23A AOX1 CPQ TWF2 MMRN2 LYVE1 YARS1 OLFM1 PCDH18 COPG1 GDI1 CDH11 APOA5 LIPG IGDCC4 CFL1 ACP1 CRYL1 TXNL1 GALNT7 PSMB8 GLDN S100A9 DPYS FKBP3 SUOX PYGL RELN C8A RANBP3 L1CAM PAM POFUT4 SKP1 BST1 IDH1 PSMB5 QSOX1 CKM TMSB4X PGLYRP2 ITGA2 ADGRF5 CPOX ENTPD5 LRR1 GUSB ARRB1 MMP2 YWHAQ ALDOA ROBO4 F10 ADGRG2 G6PD PLXNA1 MINPP1 SERPINA10 ACOX2 HRG C9 PSMB3 SLC3A2 SERPINE2 ACADVL MTAP IDE AP1S1 MAPRE2 FH PROCR CSPG4 LRRN4 G3BP1 SHTN1 CA2 PRKAR2B GINM1 CRELD1 PYCARD ENPP5 FKBP1A PLG GSTP1 GAPDH FCN3 CDH5 FAM20C HMGB2 PSMB1 C1QA HSP90AB1 CBR1 PTPRJ LILRA3 GLIPR2 IGFBP2 FCGR3A BAAT SERPING1 NPL UNC13D AKR1C1 APOD TPP2 DSTN ASL COL6A3 SEMA4B ACTG1 LILRA2 NCAM1 ARPC1B BTK DSG2 CRHBP CUL2 RDX CELA3A SPP1 MYL1 CFHR1 MGAM WFIKKN2 SRI CZIB GSTK1 MSLN SPINK5 MYOC PSMA2 HARS1 LEPR GALNT5 NCAM2 AGL CORO1A TCN2 ECHDC2 IGFALS IGF2 LUM CBLN4 PROZ NPEPPS FHL1 TIMP1 CES1 IL33R FBLN1 ARSA CBS ZNF469 CPPED1 OLFM4 COPS8 CALR GBE1 PTPN11 CSTB SDK1 CCT6A NELL2 PSMB2 DPYSL2 GHR FKBP4 EPHX1 RNASE4 LYPD3 ERAP2 HOGA1 OLFM2 VIM LSM2 HSPA5 YWHAH OLA1 HLA-A ANXA5 FAM20A PLA2G15 BMP1 PRDX4 SHMT2 FGB PKM PSMF1 MAN2C1 MPI TAGLN2 FCGR3B EMILIN1 PLXNB1 HCLS1 LAMB1 CTSF PACSIN2 NPC2 HERC2 AIFM1 SPARCL1 EPHB4 SPINT1 LTA4H CLSTN1 FLT4 THBS2 PARK7 UGP2 CHST3 PSMA7 PRDX2 PHYKPL COPA NENF SEMA4D YWHAG ECHDC3 CD55 STXBP2 TJP2 ACO1 RECK OTUB1 FCMR ACOX1 PEPD DAPP1 GMFG EIF4G1 LXN CSRP1 DNM1L VNN1 HGS MARCKS ACTR2 PSMD2 ACTN4 RNASET2 PLXND1 PIPOX GP1BA SLC39A14 PPA2 ITIH1 NT5DC1 ACAA2 COPS6 ERI2 HABP2 JAML F8 RPLP2 TRAP1 CALML5 CPS1 HDGF ART4 TIMP2 PTPRK USP14 TTC36 PCSK1N ROBO1 COL4A2 COTL1 DSC1 TREML2 FASN SORD CP EPHA4 ITIH4 PTGDS KLKB1 AGT RNASE2 PRG4 MYLK NIT1 CETP ART3 WFDC3 LRRC59 SSC5D ALDH16A1 GLDC CDHR5 SELENOP PSMB4 FCGBP HSPA4L RTN4R PTPRG ARAP1 HPX HGD LAMP1 MRC1 SH3BGRL2 CYCS PMVK HEBP2 NT5E DPP4 POMGNT1 C1S EPRS1 KPNB1 CYFIP1 ARPC1A CCN2 EFNB1 AP1M1 PYGB APOC3 MID2 MMP19 PTPRM RSU1 COLEC10 CCS HSPA8 ATP9A TP53I3 ECHS1 MYH7 DSG1 ADAMTSL4 PBLD VWF FLNC HSPH1 CS ATP5F1B EEF1B2 UMOD ENPP1 TPM4 RPIA NEGR1 SND1 RAD23B ACTR3 CBR4 ADH1C HK3 ENDOD1 AK2 CPA1 GSTO1 SH3BGRL3 FGFR1 AKR1A1 TXN CRP PAIP1 CPN1 IGF2R PGAM2 ACE CTH NAGK RAB7A B2M HSPE1 PTBP1 CCL16 GDI2 TF APMAP GPI HBB GCNT2 STAT1 ADIPOQ MSN ARG1 BLVRA TTR DCPS PRDX6 HMGCS1 PTP4A2 GLUL PEBP1 MCAM CTSB AKR7A2 LAP3 GPLD1 TTN ILK DKK3 NECTIN2 FAM3C PLD3 UROD CDHR2 ACTN1 APOM HAO1 HADH CHAD MMP3 SELE CDH6 PCDHGC3 PLS3 XDH APRT P4HB CTBS XRCC5 GRHPR CAPNS1 STK24 VMO1 SERPINA5 GOT2 FGA PCYOX1 FUOM ADGRG6 DCUN1D1 THOP1 H4C1 CEMIP SELL ANGPTL3 CST3 SF3A1 TPI1 CLN5 AP1S2 WARS1 GPT HSP90AA1 AMY2A MMRN1 PDXK MERTK NME3 HSPB1 ECM2 DCPH1 CLTC RIDA IQGAP1 CFP HSPA13 GLB1 MAP4 CTSC SHPK RASA1 GLRX FCAMR ZFR S100P MTTP C1QB ALDH1A1 SEMA6B ADA2 LY6G6F FAH SEC23A B4GALT1 IGFBP1 PGD FTL NUDT5 DHX15 SPON1 TUBA4A AZGP1 GLOD4 VASN LGALS3BP F7 PCSK9 EIF3B B3GAT3 LGALSL ISOC2 COPS3 MYH9 VAT1 PAICS CST6 PGM1 SEMA3F ACAT1 PSME1 MPP1 TKT AHSA1 DBH APOA2 LILRA5 CCT2 LIPC CLEC3B CALD1 PRDX3 GNMT CHIT1 FGFR4 VPS26A APOB FN1 PAH GNPDA1 GDF2 STX11 ACADL QDPR RGS10 DMGDH CTSL TGOLN2 ERP44 PDIA4 GFUS HSP90B1 TUBA8 TXNDC17 DLD TXNRD1 HAAO IVD ANG C4A NCK2 ASPN ENPEP CD276 HMCN2 VTN RAB6A PRDX1 AHNAK PFAS TBCA SOD1 F5 PSMB10 CD5L TNFSF13B GNPDA2 DCN ACLY SYTL4 CDH1 BCHE PIK3IP1 HPSE PPP1CA LMAN2 SBDS COLEC11 DNER SERPINC1 GOT1 TXNDC5 APOE UPB1 SERPINF1 MUC5B SARDH C7 GPNMB CXCL16 CSK CACNA2D1 GGCT SOD3 FBP1 AOC3 LAMA2 CYRIB ACAN B3GNT2 HSPD1 FGL2 GART GFRA2 PSMA4 NIBAN2 REG1B PPBP C3 TXNDC15 ECHDC1 AMY1A CD44 ROCK2 EFEMP1 PRKAR1A PKHD1L1 GSS CMPK1 PDCD1LG2 TREML1 LAMB2 ECM1 CNTN4 EFHD2 PUF60 FETUB HNRNPK ACTR1A IGFBP7 LMNB1 HIBADH AEBP1 PRKG1 LIMS1 MLYCD SEC14L2 MAN1C1 PSMB9 ORM1 H6PD F13B IGFBP5 SDC1 RAB27B ERP29 SIRPB1 PRAP1 PRKCSH GNPTG IFI35 ANP32A SPP2 GPX4 FSCN1 HP NID1 APIP PDCD6IP SUCLG1 MASP1 GPS1 ADH4 ADAMDEC1 CPB1 LDHB DBI ANXA3 PSMD3 GNS EXTL2 TYMP PSAT1 SPTAN1 GOLIM4 EEF1G ALAD PROC SERPINB10 EIF3J PXDN MGAT2 FBLN2 KTN1 CAPN2 KARS1 ILF3 EML2 ASGR2 SERPINA3 CD248 PGC TGFB1 PEBP4 CILP2 VCAM1 PTGR1 NEB CPD ESYT1 LRRN1 C1R GALE FCGRT CMIP PLA2G7 PEA15 EGFR GC CAPZA2 MDH2 SPARC EXT2 INF2 TIMD4 CLIC4 MAT1A EHD3 AP1G1 CD46 RAB14 AFM RTN4RL2 PCDH1 B3GNT7 ITIH3 PLEK COL12A1 FUCA2 GOLM1 PF4 PARVB COL6A2 NRCAM DCTN2 SEMA3A OAF ALDH7A1 RARRES2 STRAP ANXA1 XYLT2 APOL1 SERPINB9 C6 TUBB1 SERPINA1 LILRB5 SUCLG2 MIA3 APOA4 GSN NAXE VCP IL7R GSTM2 PPM1F NOTCH3 ITGA1 GNAQ HBD PTGES3 ATIC MAN2A2 MAN2A1 AHSG LRRC4B MSTN SEZ6L EZR USO1 F9 CD109 DSC2 FLNB LAMA3 CEACAM1 CAT APOC4 ARHGDIB POR ALDH9A1 PKLR PI16 LHPP GASK1A PRCP FCN2 S100A12 PTPRF DPP9 MACROH2A1 MNDA HEXA IRGQ AHCY DBNL CMBL RNH1 SSBP1 PLTP SCFD1 HGFAC IGFBP4 GANAB CES2 LTF SFTPB ACAA1 LAMC1 PODXL CD300A C1orf56 ANGPTL6 XRCC6 PCDH12 PLD4 B4GAT1 F12 CTSH HSD17B4 NAP1L1 PLAA PRKACB TPD52L2 ATP6AP1 GATM PCK2 PILRA SMPDL3A EFEMP2 AADAT PDCD6 IL6ST SERPINA7 GRB2 IGFBP3 THBS4 GRN NUDC ARHGDIA SERPINA11 SERPINA4 COPS2 HAVCR2 ATF6 FCN1 ATP1B1 FABP5 CD9 DPYD TXNRD2 CDH13 C4BPB GP5 SPTBN1 HPRT1 ADH1A NHERF1 HSPG2 STMN1 PSME2 PON1 COL5A1 CAP1 PIP4K2A SHBG EEF1D AP1B1 CFHR5 FAT4 GYG1 PDIA5 LCAT BIK SEPTIN7 KNG1 SERPINE1 SNCA EXT1 CUL3 LGALS1 VPS13C PGM2 APOC1 ANTXR1 CFAP91 MET ABHD14B REG1A TMOD3 RAN OSMR GALNS ENO2 CD226 HLA-B CAPG NIF3L1 HSPA9 HPD ISLR MAN1A1 ATP6V1A CD177 PREP MAT2A UBASH3B ADH6 PRDX5 CD163 NUCLEOLIN F2 CHST15 CCL15 NUTF2 NEO1 LCP1 VCAN CNTN3 IL2RA NSFL1C HPR OGN TLN1 SPR CCT8 UBE2O APP ADGRL4 GDA CTSA ERAP1 ADSS2 ITGA5 ABRACL PODN PLIN3 CFI CORO1B CHI3L1 MANSC1 ADH5 SCARA5 CFHR2 NRP1 COL18A1 CA3 PLAUR PPCS AGXT LMNA COPS5 LSR NLN MAN2B2 ANGPTL8 NUCB1 NAGLU PAPLN DSP ALDH4A1 PPP2R1A PZP CD84 NECTIN1 PRL HTRA1 ST6GAL1 PSMD13 DIAPH1 SIGLEC1 BHMT2 ANXA4 TMEM132C BIN1 ASS1 MAT2B USP5 ARCN1 PEAR1 ARHGAP1 CHL1 DCBLD1 PDE5A FLNA CDC37 ACO2 EPHA1 GAS6 APOH DDI2 SCP2 SEMA7A PCCB CLPS LASP1 A2M FGL1 PAK2 IGFBP6 PRMT1 ALDH5A1 SEPTIN6 ATRN ALDOB HEXB SCLY HK1 ESD KYNU REG3A NIT2 FDPS STIP1 RNPEP SLPI SEPTIN11 MANF COL6A1 KIAA0825 BLMH PPP1R7 ENO1 BGN SUSD2 IL1R2 CR2 LCN2 ITGB1 GCA CFH PPIA KYAT1 COL15A1 FAHD2A S100A8 EEF2 LDHA UBE2K SNED1 SVEP1 CASS4 GRPEL1 PGAM1 SERPINF2 SULT2A1 CAND1 SLC38A10 CSF1R AXL ST6GALNAC1 SELENBP1 NAP1L4 RNASE1 INHBE C2 PA2G4 ALPL AARS1 QPRT NASP UBE2N C4BPA TALDO1 CAB39 LPL LMAN1 CLYBL C4B ISOC1 CD93 TPK1 XPNPEP2 B3GNT8 MANBA NRP2 BASP1 APOF PRSS2 EPS15L1 PAFAH1B1 VCL RGS18 KLK6 FAT1 CILP OTOA TIE1 FUCA1 BCAM PCDH9 MADCAM1 MBL2 MACF1 TFRC GCLM NAMPT LILRB2 CDH2 HBA1 CUL1 EHD1 PVR PTPRC VASP CSF1 CDH17 IQGAP2 PCMT1 ITIH2 ESAM SELP MYOM3 RENBP ABCB9 CNN2 WAS FSTL1 WBP2 ITGA7 AMBP KIF2A TSN ALDH6A1 LBP PTPRS TNN LDLR GSR SERPINA6 PON3 C1QC ECH1 STX7 ALCAM SEMA4A GALNT10 SCG3 GPX3 FERMT2 COL1A2 CAPN1 MYL9 F13A1 MEGF8 PDGFRB KIAA0319L MEGF9 CAPZB FGGY PSMA3 DCK CADM1 PFN1 DDB1 CDON MB REEP5 PSMA5 BTD ATP5F1A KMT2D SDF4 SEPTIN5 HBG1 OIT3 PDLIM1 APEH CTSS ILF2 PTPN6 RRBP1 KIT CNDP2 DNAJC3 CLIC1 NAPA NME1 PITHD1 UBA1 CR1 DUSP3 ZYX PRG2 CHGA PCBD1 COMP BIN2 CENPE SHMT1 ACAT2 GALM ADAMTS13 NTM LTBP1 FABP1 TFPI FKBP2 RBKS TNC CLINT1 KDR BLVRB ISG15 LTBP2 ACADM MYL6 PPIB NOTCH2 WDR1 YWHAE LPA CA1 PDIA3 ORM2 ITGB2 AGRN AK1 TPM1 CD14 HLA-C TARS1 PAMR1 CD48 HELZ DAG1 IDH2 PNP GP6 LAMA5 TPP1 CNTN1 MPO PECAM1 NAGA STAB1 DPP3 XPNPEP1 CKAP5 CLEC11A C1QTNF5 SOD2 LSAMP MPST ADSL PSAP CALU YWHAB STC2 PSMB6 ALDH2 BPGM CPB2 ARPC5 SAA1 PNPO LTBP4 PIGR ADAMTSL2 JUP SERPINB6 PFKP PTK7 ICAM1 HSPA1A ARHGAP18 IL1RAP RBP4 FLRT3 AKR7A3 COPE ABAT PDCD10 PCOLCE TYRO3 CPN2 EIF4A1 SRGN PCCA PI3 PDE4DIP EFNA1 SRC GLO1 MMP9 NAGPA FCRL5 TGFBR3 ADHFE1 PTPRB MAPRE1 CSTA FTH1 CAVIN2 TRHDE IDS NQO2 ICAM2 CTSZ COL14A1 RAB10 APOA1 PTPRD GCLC

Column: 41598_2020_80120_MOESM5_ESM.xlsx-All_identified_proteins-Unnamed_2
Caption: of gene names resulting from multiple protein isoforms in each proteome set (Supplementary Table **S4**)  Supplementary Table S4
Genes (158): HP LGALS3BP HPX TTR C6 TGFBI CLU APOC2 FETUB AGT APOA2 CRP IGFBP3 APOC4 C1QA LUM VTN PIGR ATRN SERPINA5 C1QC FN1 HRG C3 CHL1 C4BPB CFP SELL CPN1 FGB C4B APOA1 BCHE IGL PF4 C9 PROS1 GPLD1 FGG CFH F5 CPB2 F12 TF SERPINA10 PPBP C1RL SERPINA7 LRG1 IGLL5 C7 FCN3 F9 FGA SAA1 CD5L PLG LYVE1 ACTBL2 APOA4 AMBP SAA2 APOC1 APOF ORM2 SERPIND1 LPA F11 CFHR1 ALB FBLN1 LOC102724971 PNPLA8 LYZ HPR F10 CFHR2 APOB ITIH3 PRG4 FCN2 CLEC3B APOM C4A GPX3 MYH9 SERPINF2 HABP2 CFI C5 PI16 ITIH1 C2 F13B MBL2 ITIH2 ITIH4 VWF AZGP1 C4BPA PON3 SERPINA3 THBS1 CD44 PGLYRP2 C8G PROZ F2 AHSG SERPINF1 CPN2 B2M SERPINA6 CNDP1 IGF2 SERPINA1 C1S SAA4 KNG1 DEFA1 JCHAIN CD14 SERPINA4 TFRC HBD SERPINC1 HBB C1QB FHAD1 LBP GC APOE PZP PON1 HBA1 IGFALS RBP4 ECM1 SHBG ITPR1 TMSB4X APOC3 SERPING1 A2M PFN1 CFB IGLL1 GSN KLKB1 CFD APOD AFM MST1 BTD ORM1 A1BG CST3 C1R

Column: 41598_2020_80120_MOESM5_ESM.xlsx-Sig_Non-severe_vs_Severe-Unnamed_2
Caption: of gene names resulting from multiple protein isoforms in each proteome set (Supplementary Table **S4**)  Supplementary Table S4
Genes (32): PLG SERPINA10 CRP LRG1 FGA CFB C2 SAA1 FGB A1BG C7 LGALS3BP CD14 AGT APOC1 APOA1 TF CFH AZGP1 C1S ITIH3 GSN CFI CLU FGG ALB C1R HP LBP CPN1 ITIH4 VTN
